Paper: PMC10631148
Gene lists read by software from the paper's tables and supplementary files (Rummagene). Names were converted to human gene symbols, whatever the organism studied; row order is not kept.

Column: 40001_2023_Article_1365.nxml--Biomarker
Caption: of irAE and good treatment outcomes [56, 57]. Two hypotheses may explain this phenomenon [**1**]  Potential biomarkers related to the therapeutic effect of ICIs in GCIRGPIPDPNANO9CSMD1mTORMUC16NOTCH3OX40 and LAG3PRKDCTP53FAM scoreEP300RIPK2circDLG168 Ga-FAPI-04CXCR4TM4SF18HLA-ICYT scoreLAHRDIL-1R1Helicobacter pylori
Genes (12): ANO9, CSMD1, CXCR4, EP300, MUC16, NOTCH3, PDPN, PRKDC, RIPK2, TBCE, TM4SF18, TP53
